Source: Rummagene, which extracts columns of genes from supplementary tables. Genes are given as human symbols even where the study used another organism, and not in the table's order.

Genes (198): RTEL1, DNAJC12, INO80, ZNRF3, L3MBTL3, DIDO1, RHBDL2, ZNF728, UBE2V2, BRCA2, LRRC32, ARID3A, HELB, U2SURP, EIF4E, YBX2, NOBOX, TLK1, FANCM, UFD1, MSI2, NFS1, ZCCHC2, NANOS3, GRIP1, GMPR, IP6K1, DNA2, GORASP2, ZNF384, RAD18, CDK2AP1, CIT, VCF1, SELE, NMRK2, FGFRL1, TASOR2, SCCPDH, FBXL17, BLNK, SLC9A8, TNPO3, ACSBG1, NUP88, SRP9, RPA1, RREB1, RBM25, ARID3B, UQCRC1, UIMC1, CEP89, SLC66A2, CPEB1, RNF220, TENT4A, NLRP11, PARL, CNEP1R1, KPNA3, CHD7, NIPSNAP2, METAP1D, CHAMP1, PPARG, MCM10, DNAJC7, BCL2, BMPR1B, BRCA1, UBE2L3, YBX3, BIRC6, ZNF208, KCNQ1, GNL1, WTAP, ATCAY, DMRT1, PEX5, SCAP, USP34, BABAM2, HELQ, RIBC2, ZNF704, PRRC2A, PTPRJ, PNP, CC2D1A, MSH6, REV3L, BRWD1, USP3, CCNJ, BMP4, SACK1F, FRYL, PRIM1, RIF1, NLRP13, UQCRH, SYSRN, GAB2, GNAS, DEPTOR, GPCPD1, DNAJC11, PIWIL1, BAG5, SLCO4A1, ACSL1, ANAPC4, TRIM33, PPP5C, RASAL2, BCL2L11, WNK1, NDUFV3, NADK2, PPIH, MCM8, FTO, PFKM, ADNP, TMEM150B, TTC28, STAG3, ACACA, USPL1, ABHD12, APTX, BTBD1, EIF4EBP1, ZNF91, EXOC8, ADSS2, R3HDM2, APOLD1, TSC22D2, ELAVL2, PSPH, STX6, FANCA, KIFAP3, HAPSTR1, KLF10, DEFB125, HOXD3, ITIH3, TP63, SNX6, CNNM2, GEMIN5, ZRANB1, DENND1A, RAD51, CBFA2T3, RSRC2, ACMSD, GTF2A1L, EXO1, CDIP1, TDRD3, KLHL25, SYCP2L, OPA1, MAF, PNMT, ZXDC, TMEM120B, IL4I1, ZFPM1, ERLIN1, PPP2R3A, ZFP42, FIGNL1, UBXN2A, BOD1L1, KDELR3, NBEAL1, TBC1D1, GSPT1, SOX6, DPPA3, SERAC1, SRPK1, HLA-DQA1, TIPARP, PPM1F, TMEM169, RNF44, TNRC18, FANCI, TP53BP1, RBBP8, ESYT2
Column: 41588_2024_1885_MOESM4_ESM.xlsx-s02-gene

Genes (195): GRIP1, NIPSNAP2, KCNQ1, INO80, ACMSD, CHD7, DEPTOR, UFD1, CDK2AP1, BAG5, HLA-DQA1, APTX, ZNF384, UQCRH, SCAP, DIDO1, ZFPM1, GNL1, CDIP1, BABAM2, CPEB1, RREB1, APOLD1, ZNF728, TRIM33, TMEM169, KDELR3, MCM8, KIFAP3, RPA1, PPIH, TMEM150B, KLHL25, PARL, PPARG, YBX2, GSPT1, FIGNL1, DENND1A, SLCO4A1, BOD1L1, TBC1D1, SOX6, TASOR2, BTBD1, REV3L, DMRT1, STAG3, PSPH, SCCPDH, CBFA2T3, RASAL2, SELE, BLNK, UBE2L3, NBEAL1, ARID3A, PPP2R3A, NDUFV3, PNMT, PRIM1, DNAJC11, TTC28, ZNRF3, ESYT2, MCM10, IP6K1, TP53BP1, ZCCHC2, GTF2A1L, TNRC18, PIWIL1, ZNF208, ACACA, EXOC8, HELQ, TIPARP, GAB2, ZXDC, FGFRL1, NUP88, SYCP2L, R3HDM2, STX6, BMP4, CHAMP1, CCNJ, NLRP11, RBM25, L3MBTL3, HOXD3, ANAPC4, SNX6, CIT, TSC22D2, BCL2, USPL1, UIMC1, EXO1, FBXL17, YBX3, DNA2, IL4I1, RAD18, HELB, VCF1, DPPA3, NFS1, ARID3B, PFKM, USP34, ERLIN1, ACSBG1, PTPRJ, EIF4EBP1, NMRK2, USP3, TENT4A, ZFP42, NOBOX, BMPR1B, PPM1F, MAF, UBE2V2, UQCRC1, LRRC32, WNK1, SRP9, SRPK1, ADNP, GNAS, EIF4E, RNF220, SERAC1, CNEP1R1, KPNA3, BRCA1, OPA1, U2SURP, NANOS3, KLF10, TMEM120B, FANCA, RIBC2, RIF1, DEFB125, WTAP, METAP1D, RTEL1, ADSS2, UBXN2A, ABHD12, ATCAY, MSI2, ACSL1, RSRC2, RBBP8, ELAVL2, ZNF91, CC2D1A, SACK1F, FANCM, BIRC6, FRYL, FANCI, BRCA2, BRWD1, PNP, HAPSTR1, CNNM2, SLC66A2, ZRANB1, CEP89, ITIH3, RHBDL2, BCL2L11, TLK1, GORASP2, TP63, PEX5, NLRP13, GMPR, PPP5C, PRRC2A, RAD51, SLC9A8, SYSRN, RNF44, MSH6, DNAJC12, FTO, TNPO3, NADK2, ZNF704, GPCPD1
Column: 41588_2024_1885_MOESM4_ESM.xlsx-s03-gene

Paper: PMC11387189
